Paper: PMC2258203
Gene lists read by software from the paper's tables and supplementary files (Rummagene). Names were converted to human gene symbols, whatever the organism studied; row order is not kept.

Column: gb-2007-8-11-r243.nxml--Gene
Genes (28): GHR MCTP1 DMXL1 VLDLR CCNJL SLIT3 ADGRV1 RPRD1A PALM2AKAP2 RAPGEF6 GABRA1 PANK3 MLLT3 CHRNB3 LMNB1 CDH12 ATP5F1A SLC46A2 MUSK PRLR DNAH5 MTMR12 FST CHD1 TRIO ACO1 PDE6A LPL
